Paper: PMC10658329
Gene lists read by software from the paper's tables and supplementary files (Rummagene). Names were converted to human gene symbols, whatever the organism studied; row order is not kept.

Column: mmc10.docx-0-Protein
Caption: Supplementary data 10
Genes (30): ACAA1, ACTB, ACTG1, AKNA, AP3B2, BLMH, CDSN, CIRSR, FABP5, FYCO1, HBB, HERC1, HKDC1, HSPB1, INPPL1, KPLCE, LAD1, MTUS2, MUC19, NHS, NUTM1, PIP, SASS6, SBSN, SCN2A, TGM1, TGM3, TPM4, TRABD, TRIM59
